Paper: PMC8516894 (part 3 of 3)
Gene lists read by software from the paper's tables and supplementary files (Rummagene). Names were converted to human gene symbols, whatever the organism studied; row order is not kept.

Column: 41467_2021_26271_MOESM4_ESM.xlsx-E-gene
Caption: with respect to their adjusted p value and fold change (Methods and Supplementary Data **1**)  Supplementary Data 1
Genes (964): A2M, ABCA3, ABCC3, ABCF2, ABHD11, ABHD12, ACP5, ACSL1, ACTB, ACTG1, ACTN1, ACTN4, ACTR1B, ACTR2, ADA2, ADAM10, ADAM9, ADAR, ADGRB2, ADGRG1, ADGRL1, ADIPOR1, AEBP1, AGR2, AGRN, AHNAK, AKR1A1, ALCAM, ALG2, ANAPC7, ANGPTL4, ANKZF1, ANP32B, ANXA5, AP1S1, APH1A, APLP2, APMAP, APOC1, APOD, APOE, APOL2, APOL3, APP, AR, ARCN1, ARF1, ARF3, ARF4, ARHGAP35, ARHGEF12, ARL6IP1, ARL8A, ARPC1A, ARPC1B, ARPC3, ARPC5, ARSA, ARSD, ARVCF, ASPH, ATF4, ATOSB, ATP1A1, ATP1B1, ATP2C2, ATP5F1A, ATP5F1B, ATP5F1C, ATP5F1E, ATP5ME, ATP5MF, ATP5MG, ATP5PF, ATP6AP2, ATP6V0E1, ATP6V1C2, ATP6V1G1, AUTS2, AZGP1, B2M, B4GALT1, B4GALT3, B4GALT5, BACE2, BAIAP2L1, BCAM, BCAP29, BCAR1, BCL3, BCL9L, BEST1, BGN, BICDL2, BLCAP, BLVRB, BRD2, BUD23, C19orf12, C1QA, C1QB, C1QC, C1S, C1orf198, C2orf68, C3, C6orf89, CAB39, CACNG4, CALM2, CALM3, CALU, CANX, CAPG, CAPN2, CAPS, CAPZA2, CAPZB, CASC3, CBR1, CBX3, CBX4, CCDC167, CCL19, CCN2, CCND1, CCNE1, CCNG2, CCNI, CCT3, CCT4, CCT5, CCT6A, CCT8, CD151, CD164, CD24, CD27, CD276, CD46, CD47, CD52, CD59, CD63, CD68, CD79A, CD9, CDC123, CDC25B, CDC42EP4, CDC42SE1, CDC50A, CDH1, CDH3, CDK12, CDK2AP2, CDK5RAP2, CDKN2A, CDR2L, CDV3, CEACAM6, CEBPB, CERS2, CFL1, CHD4, CHMP3, CHMP4B, CHPF2, CIAO2B, CIB1, CIMAP1B, CKAP4, CKB, CLDN3, CLDN4, CLDN7, CLK2, CLPSL1, CLPTM1L, CLSTN1, CLSTN3, CLU, CMPK1, CNN2, CNOT1, CNOT12, CNPY2, COL12A1, COL1A1, COL1A2, COL3A1, COL4A1, COL5A2, COL6A2, COMMD6, COMP, COMT, COPA, COPB2, COPG1, COX20, COX4I1, COX6C, COX7B, COX7C, CP, CPD, CPE, CPNE1, CRABP2, CREB3L4, CRIP2, CSNK1D, CST3, CSTB, CTNNA1, CTNND1, CTSA, CTSB, CTSD, CTSL, CTTN, CTXN1, CUEDC1, CUTA, CUX1, CWC25, CX3CL1, CXADR, CXCL10, CXCL9, CYB561, CYB5R1, CYB5R3, CYBA, CYP4F8, D2HGDH, DAG1, DAP, DCN, DDB1, DDIT4, DDR1, DDX17, DDX39A, DDX5, DEF6, DERL3, DGAT2, DGCR2, DHCR24, DLG3, DNAJA1, DNAJB1, DNAJC10, DNAJC5, DPP7, DSP, DSTN, DUSP23, DUSP4, DUSP6, DYNC1H1, DYNC1LI2, DYNLL1, DYNLL2, DYNLRB1, E4F1, EBNA1BP2, ECH1, ECHS1, EEF1A2, EEF1D, EEF2, EFNA1, EHBP1L1, EIF4G2, ELAPOR1, ELAVL1, EMC10, EMILIN1, ENAH, ENO1, ENTPD6, EPCAM, EPHB4, EPN1, ERBB2, ERGIC1, ERMP1, ERP29, ERRFI1, ESRP2, EXOC3, EZR, F11R, FABP7, FADS2, FAM168B, FAM174B, FAM193B, FASN, FBH1, FBL, FBLN1, FBLN2, FBXL20, FBXO9, FBXW2, FDPS, FGB, FGFR4, FGFRL1, FGG, FH, FHOD1, FLNB, FLOT1, FN1, FNDC3B, FOLR1, FTH1, FTL, FTSJ3, FXR2, FZD4, G3BP1, G6PD, GABBR1, GABRE, GALNT10, GALNT6, GALNT7, GANAB, GAPDH, GAS6, GCN1, GFM1, GGCX, GGT6, GIPC1, GLB1, GLIS2, GLUL, GNAS, GNB1, GNS, GOLGA3, GOLGA8A, GOLIM4, GOLM1, GPI, GPR107, GPX1, GPX4, GRAMD4, GRB7, GRK2, GRN, GSE1, GSN, GSTO1, GSTP1, GTF3C1, GYPC, H1-0, H1-10, H2AJ, H2AZ1, H3-3B, HEBP2, HELZ2, HERPUD1, HEXA, HGS, HID1, HK1, HLA-A, HLA-B, HLA-C, HLA-DMB, HLA-DRA, HLA-DRB1, HLA-DRB5, HLA-E, HLA-F, HMGA1, HMGB3, HMGCS1, HMGN3, HNRNPA2B1, HNRNPAB, HNRNPK, HNRNPL, HNRNPM, HNRNPU, HNRNPUL1, HPS3, HPX, HSDL1, HSP90AA1, HSP90AB1, HSP90B1, HSPA1A, HSPA5, HSPB1, HTRA1, HYOU1, ICAM1, ICAM3, ID1, IER3, IFI27, IFI44, IFI6, IFITM3, IFNGR1, IFNGR2, IGF2R, IGFBP4, IGFBP5, IGFBP7, IGLL1, IGSF8, IL13RA1, IMP4, INHBB, INSIG1, INTS1, IRAK1, IRF2BP2, IRF7, ISG20, ISYNA1, ITGA3, ITGAV, ITGB4, ITGB5, JCHAIN, JSRP1, JUNB, JUND, KCTD2, KDELR2, KDM2A, KIAA0319L, KIF1C, KIF5B, KMT2B, KRT18, KRT19, KRT7, KRT8, KRT81, LAGE3, LAMA5, LAMB2, LAMP1, LAMTOR5, LAPTM4A, LAPTM4B, LAPTM5, LARP1, LASP1, LASP1NB, LBP, LCN2, LGALS3, LGALS8, LMAN1, LPCAT1, LRP1, LRRC15, LRRC26, LSP1, LSR, LTAP1, LTBR, LTF, LUC7L2, LUM, LYZ, MAB21L4, MAGED1, MAGED2, MAGOH, MANF, MARCHF6, MARCKS, MARCKSL1, MARK2, MAT2A, MCM3AP, MCM7, MDH1, MDK, MED1, MED24, METRN, METRNL, MFSD1, MFSD12, MGAT4B, MGP, MGST1, MGST3, MIDN, MIEN1, MIMS2, MLEC, MLF2, MLLT1, MLLT6, MLPH, MMACHC, MMP11, MMP14, MMP15, MMP2, MMP24OS, MORF4L2, MOV10, MPZL1, MRC2, MRFAP1, MRPL12, MRPS15, MRPS26, MSL1, MSMO1, MSN, MT2A, MTA1, MTA3, MTCH1, MTCH2, MUC1, MUC6, MUCL1, MVD, MX1, MXRA5, MYL12A, MYL12B, MYO1C, MYO1D, MZB1, NAA50, NAA60, NACA, NAGA, NASP, NAT9, NAXE, NBL1, NCSTN, NDRG1, NDUFA11, NDUFA2, NDUFA8, NDUFB10, NDUFB4, NDUFB6, NDUFS3, NECTIN1, NENF, NFIC, NHERF1, NHSL3, NICOL1, NINJ1, NLRC5, NME1, NME4, NME7, NONO, NOP53, NOTCH3, NOXO1, NPNT, NQO1, NR2F6, NRDC, NRP1, NUCKS1, NUCLEOLIN, NUDT22, OAS2, ORMDL2, ORMDL3, OS9, P4HB, PABPN1, PACSIN2, PAFAH1B1, PAFAH1B2, PARP1, PARP14, PBX1, PCBP1, PCGF2, PCOLCE, PCSK1N, PDAP1, PDIA3, PDIA6, PDZK1IP1, PEBP1, PECAM1, PEF1, PERP, PFDN2, PFDN5, PFKFB3, PGAP3, PGAP6, PGD, PGRMC2, PHF20, PHLDA2, PI4KB, PIAS3, PIAS4, PIEZO1, PIGT, PIK3R3, PIM2, PIN4, PIP, PIP4K2B, PITPNA, PKM, PLCB3, PLD3, PLEKHA6, PLEKHH3, PLK2, PLP2, PLPP2, PLXNA3, PLXNB1, PMEPA1, PNMT, PODXL2, POLR2A, POLR2B, POP4, POSTN, PPDPF, PPP1CB, PPP1R1B, PPP1R35, PPP2R1A, PRCC, PRDX1, PRDX4, PRKCI, PRKDC, PROM2, PRPF8, PRSS8, PRXL2A, PSAP, PSCA, PSMA7, PSMB3, PSMB4, PSMB7, PSMB8, PSMB9, PSMC3, PSMD3, PSMG3, PTGDS, PTGES3, PTK7, PTMA, PTP4A2, PTP4A3, PTPRF, PTPRU, PTTG1IP, PXDN, PXN, PYGO2, QSOX1, RAB11A, RAB25, RAC1, RACK1, RAD23B, RAN, RARRES1, RARRES2, RBM17, RBM39, RBX1, RCN1, REEP3, REPIN1, RGL2, RHOA, RHOB, RING1, RNF149, RNF181, RNF187, RNF213, RNF4, RNPEP, RNPS1, RRP7A, RTN3, RTN4, RTN4RL1, RUSC1, S100A10, S100A11, S100A14, S100A16, S100A7, S100A7A, S100A8, S100A9, S100P, S1PR3, SAMD1, SAMD11, SCAND1, SCARB2, SCD, SCGB3A1, SCP2, SCPEP1, SDC1, SDC4, SDF2L1, SEC11C, SEC16A, SEC61B, SEC62, SECTM1, SELENOM, SELENOP, SEMA3C, SEMA4C, SEPHS2, SEPTIN9, SERF2, SERHL2, SERINC1, SERINC2, SERINC3, SERPINB6, SERPINF1, SERPINH1, SF3B2, SF3B5, SF3B6, SH3BGRL3, SHB, SHROOM3, SIGMAR1, SIRT7, SKIC2, SLAMF7, SLC12A7, SLC19A1, SLC22A17, SLC25A39, SLC25A6, SLC2A10, SLC35B2, SLC38A1, SLC39A1, SLC43A3, SLC5A6, SLC75A1, SLC7A5, SLPI, SMC4, SMDT1, SMG5, SMIM22, SNRPA, SNRPG, SNU13, SOD1, SOD2, SPAG4, SPARC, SPDEF, SPINT1, SPINT2, SPNS2, SPP1, SPTBN1, SPTSSB, SREBF1, SREBF2, SRP72, SRPRA, SRRM2, SSR1, SSR2, SSR3, SSR4, SSRP1, ST14, ST6GALNAC4, STAC2, STARD3, STAT2, STAU1, STMN1, STOML2, STRAP, STT3B, SUCLG1, SULF2, SUMF2, SUN2, SUSD2, SYPL1, SYT12, SYTL1, SYVN1, TACSTD2, TADA3, TAGLN, TALDO1, TANC2, TAP1, TAPBP, TARS1, TAX1BP3, TBC1D13, TBC1D16, TBC1D24, TCAP, TEAD3, TFG, TFRC, TGFB1, TGFBR1, TGM2, TGOLN2, THRA, TIMP1, TIMP2, TINAGL1, TJP3, TKT, TM9SF3, TMA7, TMBIM6, TMCO1, TMED2, TMED3, TMED9, TMEM123, TMEM132A, TMEM139, TMEM165, TMEM184A, TMEM214, TMEM248, TMEM45A, TMEM59, TMEM63C, TMEM87A, TMEM9, TMEM94, TMSB10, TMSB4X, TNFRSF1A, TNFSF10, TNRC18, TNS4, TOMM20, TOMM22, TOMM40, TOR1AIP2, TP53I11, TPBG, TPCN1, TPD52L2, TPM2, TPM3, TPM4, TPT1, TPX2, TRAF7, TRIB2, TRIM26, TRIM59, TRMT112, TSC22D3, TSKU, TSPAN13, TSPAN3, TSPAN9, TSTD1, TTYH3, TUBA1B, TUBB, TXN, TXNIP, TYMP, TYROBP, UBA1, UBA52, UBAP2L, UBB, UBC, UBE2D3, UBE2G2, UBE2L6, UBE2R2, UBL4A, UBL5, UBXN4, UCKL1, UFC1, UGT2B11, UGT2B28, UHMK1, ULK1, URI1, USP22, USP40, UXS1, VAPA, VASN, VASP, VCP, VGLL4, VIM, VMP1, VSIR, WAC, WARS1, WBP2, WDR26, WDR45B, WFDC2, WIPF2, WNK2, WNT7B, WWC1, XAF1, XBP1, XRCC6, YIPF3, YWHAE, YWHAG, YWHAZ, ZC3H15, ZDHHC5, ZFAND5, ZFP36L1, ZFP36L2, ZNF117, ZNF598

Column: 41467_2021_26271_MOESM4_ESM.xlsx-F-gene
Caption: with respect to their adjusted p value and fold change (Methods and Supplementary Data **1**)  Supplementary Data 1
Genes (190): A2M, ACP5, ADA2, ADGRE5, AEBP1, APOC1, APOE, ARHGAP4, ARHGAP45, ARSA, ASPH, AXL, B2M, BGN, C1QA, C1QB, C1QC, C1R, C2, C3, CAPG, CCL19, CCL21, CCL5, CD14, CD3D, CD52, CD6, CD63, CD68, CD74, CD79A, CD81, CD9, CEBPA, CFD, COL18A1, COL6A1, COL6A2, COMP, CORO1A, COX7C, CPD, CSF1R, CST3, CST7, CTSA, CTSB, CTSD, CTSH, CTSZ, CYB5A, CYBA, CYP27A1, CYTH4, DDX5, DEF6, DERL3, EHD1, EMILIN1, ENG, EVL, EZR, FASN, FAU, FBLN1, FCGRT, FLNA, FMNL1, FOXA1, FTH1, FTL, FXYD5, GADD45A, GAS6, GMFG, GNAS, GPSM3, GPX1, GPX3, GRINA, GRN, GSDMD, GSTP1, GZMK, HCLS1, HCST, HLA-A, HLA-B, HLA-C, HLA-DMA, HLA-DMB, HLA-DPA1, HLA-DPB1, HLA-DQB1, HLA-DRA, HLA-DRB1, HLA-E, HLA-F, HMGCS2, HNRNPA2B1, HNRNPH1, HOXB2, HOXB3, HOXB6, HSPA1A, HSPG2, HTRA1, ICAM1, IFI27, IFI27L2, IFITM3, IGFBP4, IL32, ISLR, ITGAL, ITGB2, JAK3, JCHAIN, LAG3, LAPTM5, LCK, LGALS1, LIMD2, LRIG1, LSP1, LTB, LTF, LUC7L3, MGAT1, MGAT4A, MMP2, MUCL1, MYL6, MYL9, MYO9B, MZB1, NACA, NCOR2, NKG7, NLRC5, NNMT, PABPC1, PIM2, PLAAT4, PLD3, PLEKHO1, PLEKHO2, PLK2, PLXND1, PNMT, PPP1R18, PSAP, PSMB8, PSMB9, PTGDS, RAB34, RAC2, RARRES2, RASAL3, RBM20, S100A4, S100A6, SCD, SERPINA1, SERPINF1, SERPING1, SH3BGRL3, SLCO2B1, SPI1, SSR4, TACSTD2, TAGLN, TAPBP, TGM2, THY1, TIMP1, TMEM119, TMEM176B, TNFRSF14, TNIP1, TOB1, TPM2, TREM2, TSPAN4, TXNIP, TYROBP, UNC93B1, VIM, VWF

Column: 41467_2021_26271_MOESM4_ESM.xlsx-G-gene
Caption: with respect to their adjusted p value and fold change (Methods and Supplementary Data **1**)  Supplementary Data 1
Genes (1056): A2M, ABCD3, ACADSB, ACAN, ACAP1, ACP5, ACSL3, ACTA2, ACTB, ACTG1, ACTG2, ACTR2, ADAM9, ADAMTS1, ADAMTS12, ADAMTS2, ADAMTS9, ADGRE5, ADGRG1, ADH1B, ADIPOQ, ADIPOR1, AFTPH, AGR2, AGR3, AGRN, AGT, AIF1, AK4, AKNA, ALCAM, ALDH18A1, ALDH3A2, ALG13, ALG3, AMOTL1, ANGPTL4, ANO1, ANTXR1, ANXA1, ANXA2, ANXA7, AP1G1, AP3D1, APBA3, APH1A, APLNR, APMAP, APOD, APOLD1, APP, AQP1, AR, AREG, ARF1, ARF4, ARHGAP32, ARHGAP39, ARHGAP4, ARHGAP45, ARHGEF17, ARPC5, ASAH1, ASPH, ATF3, ATG10, ATG3, ATP1A1, ATP1B1, ATP1B3, ATP5F1C, ATP5F1E, ATP5IF1, ATP5MK, ATP5PF, ATP6AP2, ATP6V1A, ATP6V1B1, ATP6V1C2, ATP6V1G1, ATP6V1H, AZGP1, B2M, B3GNT5, B4GALNT4, B4GALT1, B4GALT7, B9D1, BACE2, BAMBI, BCAM, BCAS4, BDH1, BEST1, BGN, BHLHE40, BIK, BIRC3, BPNT2, BROX, BST1, BST2, BUB3, C11orf24, C11orf96, C12orf60, C19orf81, C1QA, C1QB, C1QC, C1QTNF1, C1R, C1S, C1orf198, C1orf56, C2CD4A, C3, C5orf15, C6orf62, CA2, CAB39L, CACFD1, CALD1, CALM2, CALR, CAMK2N1, CANX, CAP1, CAPN2, CAPN8, CASP14, CAVIN1, CAVIN3, CBX3, CCDC152, CCL19, CCL2, CCL21, CCL3, CCL5, CCN1, CCN5, CCND1, CCND3, CCNY, CCT3, CCT6A, CD14, CD164, CD24, CD247, CD27, CD36, CD37, CD46, CD47, CD52, CD53, CD59, CD6, CD74, CD79A, CD9, CD99, CDC123, CDC42SE1, CDH1, CDH3, CDK2AP2, CDR2L, CDSN, CEACAM1, CEACAM6, CEBPB, CEBPD, CERS2, CFD, CHCHD1, CHCHD2, CHKA, CHMP1B, CHMP4B, CHPF, CHPF2, CHST1, CIB1, CITED2, CITED4, CKAP4, CKB, CLDN3, CLDN4, CLDN7, CLEC7A, CLIC3, CLIC6, CLSTN1, CLTB, CLTC, CLU, CMAS, CNDP2, CNN3, CNP, COG5, COG7, COL10A1, COL11A1, COL12A1, COL18A1, COL1A1, COL1A2, COL3A1, COL4A1, COL4A2, COL4A5, COL5A1, COL5A2, COL5A3, COL6A1, COL6A2, COMMD6, COMP, COPA, COPB2, COPS5, COPS9, COPZ2, CORO1A, CORO2A, COX17, COX20, COX6C, COX7B, COXFA4L2, CP, CPD, CRABP1, CRABP2, CRACR2B, CREM, CSF1R, CST3, CSTB, CTBP2, CTHRC1, CTPS2, CTSC, CTSD, CTSH, CTSK, CTSS, CTTN, CUEDC1, CUL4A, CWC25, CX3CL1, CXADR, CXCL12, CXCL13, CXCL14, CXCL17, CXCL2, CXCR4, CYB561, CYB5A, CYBA, CYP1B1, CYP4Z1, DAG1, DAP, DAP3, DAZAP2, DBI, DBN1, DBNDD1, DCN, DCUN1D5, DDR1, DDX41, DDX5, DDX52, DEF6, DEFB1, DEGS1, DGUOK, DHCR24, DHCR7, DHRS7B, DKK1, DNAJB6, DNTTIP2, DOCK6, DOP1B, DPM1, DR1, DSP, DSTN, DTX2, DUSP1, DUSP14, DUSP23, DUSP4, DYNC1H1, DYNC1LI2, DYNLL1, EBF4, ECE1, ECT2, EDF1, EDN2, EEF2K, EFHD1, EFNA1, EGR1, EIF2AK2, EIF2S2, EIF3H, EIF4EBP1, EIF4G2, ELAPOR1, ELF3, ELP2, EMC1, EMC10, EMC3, EMP2, ENAH, ENDOD1, ENG, ENPEP, ENSA, EPAS1, EPCAM, EPHX1, EPN2, EPRS1, EPS8L1, ERBB2, ERBB3, ERLIN2, ERRFI1, ESAM, ESR1, ESRP1, ETNK1, ETS1, EVI5, EVL, F11R, F12, FABP4, FADS2, FAF2, FAM177A1, FAM193B, FAM20C, FAM32A, FASN, FAT1, FAU, FBLN1, FBXO32, FDFT1, FERMT3, FGB, FGFR4, FHOD1, FKBP4, FLNB, FMNL1, FN1, FNBP1L, FNDC3B, FNTA, FOS, FOSB, FOXA1, FSTL1, FTH1, FTL, FXYD3, FYTTD1, GAA, GALNT1, GALNT2, GALNT7, GAS6, GATA3, GCLM, GCNT1, GGCT, GHITM, GLI3, GLIPR1, GLS, GLUD1, GLYATL2, GMDS, GMFG, GMNN, GNAS, GNB1, GNL2, GOLGA7, GPAT4, GPNMB, GPRC5A, GPRIN1, GPX3, GRB14, GRB2, GRB7, GREB1, GRK6, GSE1, GSTP1, GTF3C6, GUCY1A1, GUCY1A2, H1-0, H1-2, H2AC6, H2BC5, H3-3B, HACD3, HADH, HADHB, HDGF, HELZ2, HES1, HGD, HGSNAT, HIGD2A, HILPDA, HLA-A, HLA-B, HLA-C, HLA-DMA, HLA-DMB, HLA-DPA1, HLA-DPB1, HLA-DQB1, HLA-DRA, HLA-DRB1, HLA-DRB5, HLA-E, HLA-F, HNRNPA2B1, HNRNPF, HNRNPH1, HNRNPK, HNRNPM, HOOK3, HPS3, HSBP1, HSP90AA1, HSP90AB1, HSP90B1, HSPA1A, HSPA5, HSPA8, HSPB1, HSPD1, HSPG2, ID2, IDH2, IDI1, IER2, IER3, IER5, IFI27, IFI44, IFI44L, IFI6, IFIH1, IFIT1, IFIT2, IFIT3, IFITM3, IFT25, IFT57, IGFBP2, IGFBP3, IGFBP4, IGFBP7, IGSF3, IGSF9, IL10RA, IL13RA1, IL16, IL7R, INHBB, INTS8, IP6K2, IQANK1, IRF2BP2, ISG15, ISG20, IST1, ITGA1, ITGA11, ITGA2, ITGA5, ITGAV, ITGB2, ITGB4, ITGB5, ITGB6, ITPRID2, JAK1, JAK3, JCHAIN, JPT1, JTB, JUN, JUND, JUP, KCNC2, KCNJ12, KCNQ2, KDELR1, KDELR2, KIAA1191, KIF5B, KLF4, KLF6, KRT17, KRT18, KRT19, KRT7, KRT8, KTN1, KYNU, LAD1, LAMA4, LAMP1, LAMTOR1, LAMTOR2, LAPTM4A, LAPTM4B, LAPTM5, LASP1, LCK, LCP1, LDHA, LDHB, LGALS1, LGALS3, LIMA1, LIMD2, LIPE, LMAN1, LMAN2, LOXL2, LPCAT1, LRRC26, LRRC41, LRRC8B, LSM1, LSM4, LSM5, LSP1, LTAP1, LTB, LTF, LUM, LURAP1L, LY6D, LY6E, LY6K, LYPD3, LYPLA1, LYZ, MAGED1, MAGOH, MANF, MAP2K3, MAP3K1, MAP4K1, MAPK7, MAPK8IP2, MAPKAPK2, MARCKS, MARCKSL1, MARK2, MCAM, MCCC2, MCL1, MDH1, MDK, MEAF6, MED25, MEF2C, METRN, METRNL, MFAP4, MFSD1, MFSD2A, MGAT4B, MGP, MGST1, MGST3, MID1IP1, MIDN, MIEN1, MIMS2, MISP, MKNK2, MLLT6, MLPH, MMACHC, MMP11, MMP13, MMP14, MMP15, MMP2, MMP9, MORF4L2, MPEG1, MPRIP, MPZL1, MREG, MRNIP, MRPL21, MRPL47, MRPS21, MRPS22, MS4A1, MS4A6A, MSRB2, MSRB3, MT1E, MT1F, MT1G, MT2A, MTA3, MTDH, MTF2, MTHFD2, MTPN, MTREX, MUC1, MUC5B, MUCL1, MX1, MXD3, MXRA5, MYH11, MYH9, MYL12B, MYL9, MYLK, MYO10, MYO1B, MYOF, MZB1, NAA50, NASP, NBL1, NCCRP1, NCOR2, NCSTN, NDRG1, NDRG3, NDUFA1, NDUFA6, NDUFAB1, NDUFB3, NDUFB4, NDUFB6, NDUFC2, NDUFS4, NECTIN2, NENF, NES, NFIA, NGFR, NHERF1, NHSL3, NID1, NIT2, NME4, NME7, NOP16, NOTCH3, NQO1, NR4A1, NR4A2, NRP1, NRXN1, NSD1, NSD3, NT5E, NTN4, NUCKS1, NUCLEOLIN, NUMA1, NUPR1, NUPR2, OAS1, OAS2, OAS3, OASL, OAT, OAZ1, OBSL1, OCIAD1, OLFM4, OPA1, ORMDL3, P4HB, PARL, PARP1, PARP12, PARP14, PARP9, PBX1, PCBD1, PCGF2, PCNA, PCSK7, PCYT1A, PDCD4, PDE4B, PDGFRB, PDIA3, PDIA4, PDIA6, PDLIM7, PDZK1IP1, PECAM1, PEG10, PERP, PFKP, PGAP3, PGK1, PGRMC1, PHLDA2, PI16, PI4KB, PIEZO1, PIGX, PIK3R1, PIM3, PIP, PIP4K2B, PKM, PKP1, PLAAT4, PLAGL1, PLEKHA2, PLIN1, PLIN4, PLK2, PLOD1, PLOD2, PLPBP, PLPP2, PLPP5, PLSCR1, PLXNB2, PNMT, POLR2H, PON2, POSTN, PPIF, PPP1CB, PPP1R14B, PPP1R1B, PPP2CB, PPP2R1A, PPT1, PRDX1, PRDX4, PRDX6, PRELID1, PRKCSH, PRLR, PROM1, PROM2, PRSS8, PSMA7, PSMB2, PSMB3, PSMB4, PSMD2, PSMD3, PSMG2, PTBP2, PTGDS, PTGES3, PTK7, PTMA, PTP4A1, PTPRC, PTPRF, PXDN, RAB11FIP1, RAB18, RAB25, RAB27B, RAB6A, RAC2, RACK1, RAD23B, RALY, RAMP3, RASD1, RASGRP2, RBBP7, RBIS, RCAN1, RCC2, RCN1, RGL2, RHPN1, RNF103, RNF130, RNF44, RNF7, ROBO4, RRM2, RSAD2, RSRP1, RTF1, RTKN, RTN3, RTN4, S100A10, S100A11, S100A14, S100A16, S100A7, S100A8, S100A9, S100P, SAA1, SAMD1, SAP18, SAT1, SCCPDH, SCGB2A1, SCGB2A2, SCNN1B, SCP2, SCUBE3, SDC1, SDC2, SDC4, SDHB, SEC61G, SELENBP1, SELENOP, SEMA3C, SEPTIN4, SEPTIN9, SERHL2, SERINC2, SERP1, SERPINB8, SERPINE1, SERPING1, SERPINH1, SF3B1, SF3B3, SF3B6, SFRP1, SFXN1, SH3GL1, SH3GLB2, SIDT1, SKIL, SKP1, SLC20A2, SLC2A1, SLC2A4RG, SLC35A5, SLC35B2, SLC39A1, SLC39A6, SLC44A4, SLCO2B1, SLPI, SMAP2, SMIM19, SMIM26, SMYD3, SNCG, SNRPF, SNRPG, SOCS7, SOD1, SOD2, SOX4, SOX9, SPARC, SPDEF, SPDL1, SPINT2, SPP1, SPTBN1, SPTSSA, SPTSSB, SPTY2D1, SQSTM1, SRCIN1, SRGN, SRM, SRP9, SRSF5, SSR2, SSR3, SSR4, ST6GAL1, STARD10, STARD3, STAT1, STC2, STEAP3, STMN1, STT3B, SUB1, SULF1, SUN2, SYAP1, SYNGR2, SYNRG, TAB2, TACC2, TACSTD2, TAGLN, TAGLN2, TALDO1, TAP1, TBC1D10C, TBC1D9, TBL1XR1, TBX2, TCIM, TDO2, TESK2, TFAP2B, TFDP2, TFF1, TFG, TFRC, TGFB1, TGFB1I1, TGFBI, THBS2, THOC3, THY1, TIMM23, TIMMDC1, TIMP1, TINAGL1, TJP3, TM2D1, TM4SF1, TM9SF2, TMED2, TMED3, TMED5, TMED9, TMEM11, TMEM119, TMEM123, TMEM132A, TMEM134, TMEM144, TMEM165, TMEM176B, TMEM258, TMEM45A, TMEM50A, TMEM59, TMEM63A, TMEM65, TMEM87A, TMEM9, TMSB10, TMSB15A, TMSB4X, TNC, TNFRSF25, TNFSF10, TOMM20, TPD52, TPM1, TPM2, TPM4, TPPP3, TPT1, TRIB1, TRIM29, TRMT112, TRPS1, TSC22D1, TSC22D3, TSPAN1, TSPAN13, TSPAN17, TSPAN4, TTYH3, TUBA1B, TUBA1C, TUBA4A, TUBB, TXNIP, TYROBP, UACA, UBA52, UBE2L6, UBE2V2, UCHL3, UCK2, UGCG, UIMC1, UNC5C, UQCRH, UQCRQ, USP14, USP22, USP5, VAPA, VBP1, VDAC3, VEGFA, VEZT, VGLL4, VIM, VSIR, VTCN1, WIPF1, WNK2, XBP1, XPOT, XXYLT1, YIPF2, YME1L1, YWHAG, YWHAQ, YWHAZ, ZBTB7B, ZFAND3, ZFP36, ZFP36L1, ZFP36L2, ZFTRAF1, ZMIZ1, ZNF207, ZNF385A, ZNF644, ZNF664, ZNF703

Column: 41467_2021_26271_MOESM4_ESM.xlsx-H-gene
Caption: with respect to their adjusted p value and fold change (Methods and Supplementary Data **1**)  Supplementary Data 1
Genes (648): A2M, ABL1, ACAP1, ACKR1, ACSL1, ACTA2, ACTB, ACTG1, ACTN4, ACTR2, ADD1, ADGRE5, ADGRG1, ADH1B, ADIPOQ, ADIRF, AHNAK, AIF1, AKAP8L, AKNA, AKT1, ALDOA, ANAPC2, ANKRD13D, ANXA1, AP1G2, APEX1, APOD, APOE, APP, AQP1, ARHGAP4, ARHGAP45, ARHGDIA, ARHGDIB, ARHGEF1, ARPC1B, ARPC3, ATF4, ATG10, ATG4B, ATN1, ATP1A1, ATP5F1A, ATP5F1B, ATP5F1E, ATP5MF, ATP5MJ, ATP6V0B, ATP6V1C2, AZGP1, B2M, B4GALNT4, B4GALT2, BBLN, BCL2L1, BEST1, BGN, BIRC3, BLTP2, BRD2, BRD3, BRD3OS, BST2, BTG1, C12orf57, C12orf60, C1QA, C1R, C1S, C3, C6orf62, CALM1, CALM2, CALML5, CALR, CARMIL2, CAV1, CBX3, CCDC152, CCDC80, CCL19, CCL21, CCL5, CCR7, CCT3, CCT5, CCT6A, CD164, CD2, CD24, CD247, CD36, CD37, CD3D, CD3E, CD4, CD44, CD48, CD52, CD53, CD59, CD6, CD74, CD9, CDC42SE1, CDH1, CDK12, CFD, CFLAR, CHCHD10, CHCHD2, CHD4, CHGA, CHID1, CHMP1A, CIAO2B, CIRBP, CIZ1, CKAP4, CLDN3, CLDN4, CLDN7, CNN2, CNOT12, COL15A1, COL1A1, COL1A2, COL3A1, COL4A1, COL6A1, CORO1A, COTL1, COX7C, COX8A, CPSF3, CRABP2, CRIP2, CRYAB, CSDE1, CSF1R, CSK, CST3, CTBP1, CTSC, CTSD, CTSH, CTSS, CTTN, CX3CL1, CXCL12, CXCL9, CXCR4, CYBA, CYBC1, CYTH1, CYTH2, CYTH4, D2HGDH, DAP, DAZAP1, DBI, DBN1, DCN, DDB1, DDIT4, DDR1, DDX17, DDX39A, DDX5, DEF6, DEGS1, DEPP1, DERL3, DGKD, DOCK6, DUS1L, DUSP2, DUSP4, DYNC1LI2, DYNC2I2, DYNLL2, E2F5, EDF1, EFNA1, EGR1, EHBP1L1, EHMT1, EIF1, EIF4G2, ELAPOR1, ELOB, ENTR1, ENY2, EPHB3, EPHB4, EPOP, ERBB2, ERBB3, ETS1, EVL, EZR, FABP4, FADS2, FAM193B, FAM3D, FAR2, FARP1, FASN, FAU, FBRSL1, FERMT3, FGFR1, FHL1, FKBP1A, FMNL1, FN1, FOXP4, FTH1, FTL, FXYD3, FXYD5, G0S2, GADD45GIP1, GAPDH, GAS6, GATA3, GLUL, GMFG, GNAI2, GNAS, GNB1, GPAT4, GPD1, GPSM3, GPX1, GPX3, GPX4, GRB7, GRK2, GSE1, GSN, GSTP1, GTF3C1, GTF3C5, GZMK, H1-0, H2AJ, H2AZ1, H3-3B, HCST, HDGF, HERPUD1, HES6, HID1, HLA-A, HLA-B, HLA-C, HLA-DMA, HLA-DMB, HLA-DPA1, HLA-DPB1, HLA-DQA1, HLA-DQB1, HLA-DRA, HLA-DRB1, HLA-E, HLA-F, HNRNPA1, HNRNPA2B1, HNRNPAB, HNRNPF, HNRNPH1, HNRNPK, HNRNPM, HNRNPU, HNRNPUL2, HP1BP3, HSBP1, HSP90AA1, HSP90AB1, HSP90B1, HSPA8, HSPB1, HSPB6, ICAM1, IER3, IFI27, IFITM2, IFITM3, IGFBP2, IGFBP4, IGFBP7, IGSF3, IL10RA, IL16, IL7R, ILF3, INPP5D, INPPL1, IP6K2, IPO8, IRF7, ISG20, ITGAL, ITGAX, ITGB1, ITGB2, ITGB6, ITGB7, ITM2B, ITSN1, JAK3, JAML, JCHAIN, JPT1, JUNB, JUND, JUP, KDELR1, KIF1A, KIF22, KLF2, KLF6, KRT15, KRT19, KRT7, KRT8, LAMTOR5, LAPTM4A, LAPTM5, LBH, LCP1, LDHB, LEP, LGALS1, LGALS3, LGALS9, LGMN, LIMD2, LIPE, LLGL2, LPCAT1, LPCAT3, LPL, LRP1, LSP1, LSR, LTB, LTF, LUM, LYZ, MACF1, MAGED1, MAGOH, MAP4K1, MAP7D1, MARCKSL1, MCF2L, MCL1, MCM7, MDK, MED1, MED22, MFSD2A, MGP, MGRN1, MICAL1, MIDN, MIEN1, MLF2, MLLT6, MMACHC, MMP14, MMP15, MMP2, MMP9, MOB3A, MPEG1, MRPL41, MRPL51, MS4A1, MS4A6A, MSN, MT2A, MUC1, MUC6, MUCL1, MYH9, MYL12A, MYL12B, MYL6, MYL9, MYO1G, MZB1, NACA, NAGK, NAP1L1, NASP, NCOR2, NDRG2, NDUFB11, NDUFS5, NDUFS6, NELFB, NEUROD2, NFKBIA, NIBAN2, NICOL1, NLRC5, NOP53, NOTCH2, NPC2, NR2F6, NSMF, NUCLEOLIN, NUMA1, OGDH, OGT, PABPC1, PBX1, PCBP2, PCGF2, PCSK1N, PDIA4, PDIA6, PDK4, PEBP1, PEG10, PFDN5, PFN1, PGAP3, PGGHG, PGK1, PIEZO1, PIGR, PIK3IP1, PIM2, PKM, PLAAT3, PLEKHG4B, PLEKHO1, PLIN1, PLIN4, PLPP2, PLTP, PLXNB1, PLXNB2, PMEPA1, POLR2A, POLR2B, PPDPF, PPP1CB, PPP1R18, PPP1R1A, PPP1R1B, PPP2R1A, PPP4C, PRDX1, PRDX5, PREX1, PRKAR2B, PRKCSH, PRKDC, PRMT1, PRPF8, PRRC2B, PRSS8, PSAP, PSMB1, PSMB3, PSMB4, PSMB8, PSMB9, PSME2, PTBP1, PTGDS, PTK7, PTMA, PTPA, PTPN6, PTPRC, PTPRF, PYGB, RAB11B, RAB11FIP3, RAB34, RAB3D, RAC2, RALGDS, RAN, RASAL3, RASGRP2, RBIS, RBM3, RER1, REXO4, RGL2, RGS10, RHOA, RHOB, RHOF, RIPOR1, RNASE1, RNASET2, RNF166, RNF213, RNF44, RNH1, RRM2, RUNX1, RXRA, S100A1, S100A10, S100A11, S100A6, S100A8, S100A9, SAA1, SAA2, SAMD1, SAPCD2, SARAF, SASH3, SBK1, SCGB2A2, SCGB3A1, SDC1, SDC4, SDHA, SEC16A, SELENOM, SELENOP, SEMA3C, SEPHS2, SEPTIN1, SEPTIN6, SEPTIN9, SERPINF1, SERPING1, SERPINH1, SET, SF3B2, SFRP1, SH3BGRL3, SIPA1, SLC44A2, SLPI, SMAP2, SMARCA4, SMARCC1, SNAPC4, SNORC, SNPH, SOD2, SORBS1, SOX11, SPARC, SPARCL1, SPCS3, SPDEF, SPG7, SPI1, SPINT2, SPOCK2, SRCIN1, SRGN, SRRM2, SRRT, SRSF5, SRSF9, SSBP4, SSR4, SSRP1, STAC2, STK25, SUN2, SURF4, SYNGR2, SYTL1, SYVN1, TACSTD2, TAGLN, TAP1, TAPBP, TBC1D10C, TCF7, TFAP2B, TGFB1, THY1, TIMP1, TIMP3, TLE3, TM4SF1, TMC6, TMED2, TMEM123, TMEM132A, TMEM176B, TMSB10, TMSB4X, TNFAIP2, TNFRSF25, TNPO2, TNRC18, TNS1, TOMM7, TPD52, TPI1, TPM3, TPM4, TPT1, TRAF4, TRIR, TSC22D3, TSPAN9, TTC3, TTYH3, TUBA1B, TUBB, TUBB4B, TXNIP, TXNL4A, TYROBP, UBA52, UBALD2, UBB, UBC, UBE2Z, VAMP2, VAV2, VGLL4, VIM, VOPP1, VWF, WBP11, WDR45B, WDR83OS, XBP1, YWHAE, YWHAQ, YWHAZ, ZAP70, ZFP36L1, ZFP36L2, ZG16B, ZMYND19, ZNF703

Column: 41467_2021_26271_MOESM14_ESM.xlsx-RINGGENES-gene
Caption: genes which contributed to form a ring-like pattern in several capture areas (Supplementary Data **11**)  Supplementary Data 11
Genes (21): AKR7A2, BEST1, CD63, CFL1, COX4I1, CUTA, DYNC1H1, EEF2, ENO1, FTH1, GRN, H3-3B, IMPDH2, LRRC59, NME1, PRDX1, PSMB3, RNASE1, RNF187, TAX1BP3, UBC
